Paper: PMC12534639 (part 1 of 2)
Source: Rummagene, which extracts columns of genes from supplementary tables. Genes are given as human symbols even where the study used another organism, and not in the table's order.

Column: 12672_2025_3614_MOESM1_ESM.xlsx-Sheet1-Gene_Symbol; 12672_2025_3614_MOESM1_ESM.xlsx-Sheet3-Gene_Symbol
Genes (1179): AARS1 ABCC1 ABCC2 ABCE1 ABI2 ACBD6 ACSL4 ACSL6 ACTL10 ACTL6A ACTR5 ADA ADAM12 ADAMTS4 ADGRG1 ADK ADNP ADRM1 AEN AGO2 AGT AGTRAP AHCY AIRIM AJUBA ALCAM ALDH4A1 ALKAL1 AMMECR1 AMOT ANAPC1 ANGEL1 ANGPT2 ANLN ANO6 ANOS1 ANP32E ANXA3 ANXA9 AP2B1 APCDD1 APLF APMAP APOC1 APOC2 AQP9 AREG ARG2 ARHGEF39 ARID3A ARID5B ARMC10 ASB9 ASCL2 ASF1B ASNS ASPHD1 ASPM ASXL1 ATAD2 ATIC ATP11A ATP6V1F ATR AUNIP AURKA AURKB AXIN2 AZGP1 AZIN1 B3GALT6 B9D1 BACE2 BAMBI BATF BBLN BCL2L12 BGN BHLHE40 BID BIRC5 BLM BMAL2 BMP4 BMP7 BORA BRAT1 BRCA1 BRCA2 BRIX1 BTF3L4 BUB1 BUB1B BYSL BZW2 C2 C2CD4A C2orf15 C4orf46 C5orf34 CA9 CACNA1D CAD CADPS CALU CAMTA1 CBFB CBX2 CBX3 CBX4 CCDC138 CCDC167 CCDC34 CCDC85B CCDC86 CCL20 CCL24 CCL3 CCNA2 CCNB1 CCNB1IP1 CCND1 CCNE1 CCNF CCT2 CCT3 CCT6A CD44 CD46 CDC20 CDC25A CDC25B CDC25C CDC45 CDC6 CDCA2 CDCA3 CDCA4 CDCA5 CDCA7 CDCA8 CDH11 CDH3 CDK1 CDK4 CDK5 CDK5RAP1 CDKN2A CDKN3 CDT1 CEBPB CEL CELSR1 CEMIP CENPA CENPE CENPF CENPH CENPK CENPL CENPN CENPP CENPU CENPW CEP41 CEP55 CEP72 CFAP263 CFAP97 CFB CFI CGREF1 CHCHD6 CHCHD7 CHD6 CHD7 CHEK1 CHI3L1 CHLSN CHPF CHTF18 CIBAR1 CIMIP2C CIP2A CKAP2 CKAP2L CKAP5 CKMT2 CKS1B CKS2 CLCN4 CLCN5 CLDN1 CLDN2 CLPB CMSS1 CMTM7 CMTM8 CNN2 CNPY3 COA1 COCH COL10A1 COL11A1 COL12A1 COL1A1 COL1A2 COL3A1 COL4A1 COL5A1 COL5A2 COL7A1 COL8A1 COL9A3 COMP COMT COX20 CPNE1 CPSF4 CSE1L CSNK2A2 CST1 CTHRC1 CTNNBL1 CTPS1 CTPS2 CTSH CTSV CTTNBP2 CXCL1 CXCL10 CXCL11 CXCL2 CXCL3 CXCL5 CXCL6 CXCL8 CXCL9 CXXC5 CYP2S1 CYP2W1 CYP39A1 CYP4X1 DACH1 DAPL1 DARS1 DBF4 DBF4B DCAF13 DCTD DCUN1D5 DDIAS DDIT4 DDX10 DDX21 DDX27 DDX31 DDX39A DDX55 DDX56 DEF8 DEFA5 DEFA6 DEPDC1 DEPDC1B DESI1 DGAT2 DHCR7 DHFR DIAPH3 DIMT1 DIO2 DIS3 DKC1 DKK4 DLGAP4 DLGAP5 DMKN DNA2 DNAAF5 DNAH14 DNAH2 DNAJC10 DNAJC2 DNMT1 DNTTIP1 DPCD DPEP1 DPP7 DPY19L1 DRAM1 DSC3 DSCC1 DSN1 DTD1 DTL DTYMK DUOXA2 DUS3L DUS4L DUSP10 DUSP14 DUSP2 DUSP4 E2F1 E2F3 E2F5 E2F6 E2F7 EARS2 EBPL ECE2 ECT2 EDAR EDNRA EEF1AKMT1 EEF1E1 EEPD1 EFCAB11 EFNA3 EGFL6 EIF2S2 EIF2S3 EIF3B EIF4EBP1 EIF5A2 ELOVL5 EMD ENC1 ENOPH1 ENOX2 ENTR1 EPHA1 EPHB1 EPHB2 EPHB3 EPHB4 EPHX4 EPOP ERCC6L EREG ERO1A ERP27 ESCO2 ESM1 ESPL1 ETS2 ETV4 EVA1A EXO1 EXOSC2 EXOSC3 EXOSC4 EXOSC5 EXOSC7 EXOSC8 EZH2 F2RL2 FABP6 FADS1 FAM111B FAM217B FAM3B FAM89A FAM91A1 FANCB FANCD2 FANCI FAP FARP1 FBXO11 FBXO5 FCGR1A FCGR3A FEN1 FERMT1 FGFR4 FGFRL1 FGGY FIGNL1 FJX1 FKBP10 FKBP11 FKBP9 FNDC1 FOSL1 FOXA2 FOXD1 FOXM1 FOXQ1 FOXRED2 FREM2 FTSJ1 FUT8 FXYD5 FZD3 G3BP1 GALK1 GALNT6 GART GCFC2 GDF15 GDPD5 GEMIN5 GEMIN6 GFUS GGCT GGH GINS1 GINS2 GINS3 GINS4 GLA GNG4 GNL3 GNPDA1 GOLT1A GPALPP1 GPATCH2 GPATCH4 GPN3 GPR143 GPR180 GPSM2 GPT2 GPX2 GRAMD1A GRB7 GRHL1 GRIN2D GRINA GRM8 GRP GRPEL2 GTF2F2 GTF2IRD1 GTF3A GTPBP4 GTSE1 GZMB H2AC25 HACD3 HAGHL HAUS6 HAUS7 HEATR1 HECW2 HELLS HENMT1 HES6 HILPDA HJURP HM13 HMGA1 HMGB3 HMMR HOMER1 HOXA11 HOXB8 HPDL HS2ST1 HS6ST2 HSP90AB1 HSPD1 HSPE1 HSPH1 HTR1D IARS1 ICA1 IDO1 IER5L IFITM2 IFITM3 IFRD2 IFT22 IGF2BP3 IL13RA2 IL1A IL1B IL1RAP IL1RN IL20RA ILF3 IMMP2L IMPDH1 INHBA INHBB INTS13 INTS6 IPO5 IPO7 IQGAP3 IRAK1 IRAK2 ITGA2 ITGB8 ITGBL1 JADE3 JPH1 KCNE3 KCNN4 KCNQ1 KCTD14 KDELR3 KIAA1549 KIF14 KIF15 KIF18A KIF20A KIF21B KIF23 KIF2C KIF4A KIF5B KIFC1 KLHL7 KLK10 KLK6 KNL1 KNSTRN KRT17 KRT23 KRT6B KRT7 KYNU LACTB2 LAMP2 LAPTM4B LARGE2 LARP6 LAS1L LCN2 LDLRAD3 LEF1 LEMD1 LGR5 LGR6 LIF LIG1 LIPG LMBR1 LMNB2 LOXL2 LPCAT1 LRP11 LRP8 LRRC34 LRRC8E LSM14B LTV1 LY6E LY6G6D LYAR LYZ MACC1 MAD2L1 MAD2L2 MAGED2 MAGOHB MANEAL MAP3K20 MARS2 MBTPS2 MCFD2 MCM10 MCM2 MCM3 MCM4 MCM6 MCM7 MCM8 MELK MEST MET METTL1 METTL26 MEX3A MEX3D MFAP2 MFSD12 MIF MKI67 MME MMP1 MMP10 MMP11 MMP12 MMP14 MMP3 MMP7 MMP9 MMS22L MND1 MOCS3 MORC4 MRE11 MRGBP MRM2 MRPL17 MRPL3 MRPS17 MRPS23 MRTO4 MSANTD3 MSH2 MSH6 MSI2 MSL3B MSX1 MSX2 MTBP MTERF3 MTFR1 MTFR2 MTHFD1 MTHFD1L MTHFD2 MYBL2 MYC MYEOV MYL6B MYO19 MYOM3 MZT1 NAA10 NAA15 NAA16 NAA20 NAA25 NANP NAP1L1 NARS2 NAT10 NAT9 NCAPD2 NCAPD3 NCAPG NCAPG2 NCAPH NCOA7 NDC80 NDRG3 NDUFAF7 NEBL NECTIN4 NEK2 NEK6 NELFCD NFE2L3 NFXL1 NHP2 NIFK NIT2 NKD1 NKD2 NKRF NLE1 NMB NMD3 NMU NOB1 NOC3L NOD2 NOL6 NOLC1 NONO NOP14 NOP16 NOP2 NOP56 NOP58 NOPCHAP1 NOTUM NOX4 NPM1 NPM3 NPRL3 NPTX2 NR0B2 NR2C2AP NSUN5 NT5DC2 NTMT1 NUDCD1 NUDT1 NUF2 NUFIP1 NUP155 NUP205 NUP210 NUP35 NUP37 NUP42 NUP58 NUP62CL NUSAP1 NUTF2 NXT1 ODAM ODC1 OGFOD1 OIP5 OLA1 OLFM4 OLFML2B OLR1 ONECUT2 ORAI2 ORC3 ORC6 OSBPL3 OTUB2 OXGR1 P3H1 PABIR2 PABPC1 PABPC1L PABPC4 PACC1 PACSIN3 PAFAH1B3 PAICS PALB2 PALD1 PAM16 PAQR4 PARPBP PATZ1 PAXIP1 PBK PCID2 PCLAF PCMTD2 PCNA PCNX2 PCSK9 PDCD2L PDCD5 PDPN PDRG1 PDX1 PDZK1IP1 PEMT PF4 PFDN2 PFDN4 PGAM5 PHF14 PHF19 PHF20 PHGDH PHKA1 PHLDA1 PIBF1 PIMREG PITX1 PITX2 PJA1 PKMYT1 PLAGL2 PLAU PLCB4 PLEKHB1 PLEKHG4 PLEKHS1 PLK1 PLOD3 PLS3 PLXNA1 PMAIP1 PMEPA1 PNO1 PNPT1 POFUT1 POGLUT2 POLA1 POLA2 POLB POLD2 POLE2 POLR1A POLR1B POLR1C POLR1D POLR1F POLR1G POLR2D POLR3E POP1 PPA1 PPAN PPAT PPBP PPIL1 PPM1H PPP1R35 PPP2R2C PPRC1 PPT1 PRC1 PRDX4 PRIM1 PRIM2 PRKDC PRMT1 PRMT3 PROCR PROSER1 PROX1 PRPF4 PRPF6 PRPS1 PRPS2 PRR11 PRSS33 PRTFDC1 PSAT1 PSMA7 PSMD14 PSMG1 PSMG4 PSPH PTBP3 PTDSS1 PTK7 PTP4A3 PTPRO PTRH1 PUM3 PUS1 PUS7 PYCR1 QPCT QPRT QSOX2 R3HDM1 RAB15 RAC1 RACGAP1 RAD1 RAD18 RAD51AP1 RAD54B RAE1 RAN RANBP1 RANBP17 RBIS RBM28 RBP1 RCBTB1 RCL1 RCN1 RECQL4 REEP6 REG1A REG1B REG3A RFC2 RFC3 RFC4 RFC5 RFWD3 RGS16 RHBDF2 RHEB RIPK2 RIPPLY3 RLIG1 RNASEH2A RNASEH2B RNF114 RNF145 RNF182 RNF183 RNF24 RNF43 ROBO2 RPAP3 RPF2 RPGRIP1L RPL22L1 RPL35A RPL36 RPL37A RPL7L1 RPP40 RPS14 RPS15A RPUSD4 RRM1 RRM2 RRP1 RRP12 RRP15 RRP9 RRS1 RSL1D1 RSRC1 RTEL1 RTKN RTKN2 RTL10 RUBCNL RUNX1 RUVBL1 RUVBL2 S100A11 S100A2 S100A9 S100P SACK1D SAPCD2 SCD SCML1 SCRN1 SELE SERPINB5 SERPINE1 SERPINH1 SESN1 SEZ6L2 SF3B3 SFRP4 SFTA2 SFXN3 SGO2 SH2D2A SH3BP4 SH3PXD2B SHCBP1 SHISA2 SHMT2 SHROOM4 SIGMAR1 SIM2 SINHCAF SKA3 SKIL SLC11A2 SLC12A2 SLC12A8 SLC17A9 SLC1A4 SLC1A5 SLC22A3 SLC25A15 SLC25A32 SLC27A5 SLC29A1 SLC2A1 SLC2A12 SLC35D3 SLC35E4 SLC35H1 SLC38A5 SLC39A10 SLC39A6 SLC3A2 SLC5A1 SLC5A6 SLC6A14 SLC6A20 SLC6A6 SLC7A1 SLC7A11 SLC7A5 SLC7A6 SLCO1B3 SLCO4A1 SMARCC1 SMC2 SMOX SMYD3 SND1 SNRPB SNRPE SNRPF SNTB1 SNX10 SNX5 SNX8 SORD SOX4 SOX9 SP5 SP6 SPAG4 SPARC SPC25 SPDL1 SPIN3 SPIN4 SPNS2 SPON2 SPP1 SPRY4 SQLE SRCAP SRM SRPRB SRPX2 SSBP1 SSX2IP ST3GAL2 STC1 STC2 STIL STMN1 STMN3 STRA6 SULF1 SULT1C2 SULT2B1 SUSD3 SUV39H1 SYNCRIP SYNE4 SYT7 TACSTD2 TAF1A TAF1D TAMM41 TBC1D16 TBL2 TBXAS1 TCF3 TCF7 TCFL5 TCN1 TCOF1 TDO2 TDP1 TDRKH TEAD4 TESC TESMIN TEX10 TEX30 TFDP1 TGDS TGFBI TGIF1 TGIF2 TGM2 TGS1 THBS2 THNSL1 THY1 TIGD2 TIMELESS TIMM50 TIMM8A TIMP1 TKT TLCD1 TLCD3A TLR2 TM9SF4 TMA16 TMEM123 TMEM132A TMEM158 TMEM161A TMEM185B TMEM237 TMEM243 TMEM41A TMEM63A TMEM9 TMEM97 TMPRSS3 TNFAIP6 TNFRSF10B TNFRSF11B TNFRSF12A TNFSF11 TNS4 TOMM34 TOP1MT TOP2A TP53RK TPD52L1 TPD52L2 TPX2 TRAF5 TRAP1 TREM2 TRIB3 TRIM27 TRIM28 TRIM29 TRIM59 TRIP13 TRIP6 TRMT1 TRMT112 TRMT6 TROAP TRPM2 TSEN15 TSPAN5 TSR1 TTC17 TTC9 TTF2 TTI1 TTK TTLL4 TTPAL TTYH3 TUBB3 TWIST1 TXLNG TXNRD3 UBA2 UBE2C UBE2S UBE2T UBE3D UCHL3 UFM1 UGGT2 UHRF1 UNC5CL URB2 URI1 USP6NL UTP18 UTP25 UTP4 VARS1 VCAN VEGFA VSNL1 WDR12 WDR3 WDR35 WDR4 WDR43 WDR46 WDR74 WDR75 WDR77 WNT2 WNT3 WNT5A XKRX XPO4 XPO5 XPOT XRN2 YAE1 YARS2 YDJC YEATS4 YTHDF1 ZBTB33 ZC3H8 ZC3HAV1L ZDHHC9 ZFP69B ZIC2 ZMYND19 ZNF200 ZNF239 ZNF273 ZNF280C ZNF367 ZNF469 ZNF503 ZNF511 ZNF593 ZNF697 ZNF74 ZNRF3 ZP3 ZPR1 ZWILCH

Column: 12672_2025_3614_MOESM1_ESM.xlsx-Sheet2-Gene_Symbol; 12672_2025_3614_MOESM1_ESM.xlsx-Sheet4-Gene_Symbol
Genes (1349): A1CF A2M ABCA10 ABCA5 ABCA8 ABCA9 ABCB1 ABCC3 ABCD3 ABCG2 ABHD3 ABHD5 ABHD6 ABI3BP ACAA1 ACAA2 ACACB ACADM ACADS ACADVL ACAT1 ACKR1 ACOT11 ACOX1 ACSF2 ACSM3 ACSS2 ACTG2 ACVR1C ACVRL1 ADA2 ADAMDEC1 ADAMTS1 ADAMTSL3 ADCY9 ADGRG7 ADGRL3 ADH1B ADH1C ADH6 ADIPOQ ADIRF ADRA2A ADRB1 ADRB2 ADTRP AFF3 AGR3 AGTR1 AHCYL2 AHNAK AIF1L AIFM3 AKAP12 AKAP19 AKAP5 AKAP7 AKAP9 AKR1B10 AKR1B15 AKR1C1 AKR1C2 AKR1C3 ALDH1A1 ALKAL2 ALPI AMN AMPD1 AMT ANGPTL1 ANK2 ANK3 ANKRD12 ANO5 ANO7 ANPEP ANTXR2 AOC3 AP3S2 APC APOBEC3A APOBEC3B APOBR APOD APPL2 AQP1 AQP11 AQP8 ARHGAP15 ARHGAP42 ARHGAP44 ARHGEF25 ARHGEF37 ARHGEF9 ARL14 ARMCX1 ARRDC4 ASAP3 ASB2 ASPA ATL1 ATOSA ATOSB ATP1A2 ATP2A3 ATP2B1 ATP5F1A ATP5IF1 ATP6V0D1 ATP6V1G2 ATP8A1 ATP8B1 AVPI1 AXDND1 B3GALT4 B3GALT5 B3GNT6 B3GNT7 B3GNT8 BARX2 BCAR3 BCAS1 BCHE BCL2 BCL2L15 BCO1 BDH1 BDKRB1 BDKRB2 BEST2 BEST4 BEX1 BEX4 BHLHE41 BICDL2 BIRC3 BMERB1 BMP2 BMP3 BMX BPNT1 BRINP3 BSG BTBD3 BTD BTNL3 BTNL8 C11orf86 C16orf54 C16orf89 C19orf33 C1QTNF12 C1QTNF3 C1QTNF7 C1orf115 C1orf21 C1orf210 C2orf72 C3 C3orf70 C6orf136 C7 C8G CA1 CA12 CA2 CA4 CA7 CAB39 CACNB2 CADM3 CALB2 CALCOCO2 CALM1 CALML4 CAMK2D CAMK2N1 CAP2 CAPN13 CAPN2 CAPN5 CAPN8 CAPN9 CASD1 CASP1 CASP5 CASP7 CASQ2 CAV1 CAVIN2 CBLN2 CBX7 CCBE1 CCDC107 CCDC152 CCDC50 CCDC68 CCDC69 CCDC80 CCDC9B CCL11 CCL13 CCL15 CCL19 CCL21 CCL23 CCL28 CCL5 CCL8 CCN5 CCNJL CCNYL1 CD160 CD177 CD1D CD209 CD27 CD36 CD48 CD52 CD69 CD8A CDA CDC14A CDC42EP5 CDC42SE2 CDC50B CDH19 CDHR2 CDHR5 CDK3 CDKN1A CDKN2B CDO1 CEACAM1 CEACAM7 CEP126 CEP70 CEP85L CES1 CES2 CES3 CFD CFH CFL2 CGN CHCHD10 CHGA CHGB CHL1 CHMP1B CHODL CHP2 CHRDL1 CHRNA1 CHRNA3 CHST5 CIDEB CILP CIPC CITED2 CKB CLCA1 CLCA4 CLCN2 CLDN11 CLDN23 CLDN5 CLDN7 CLDN8 CLEC10A CLEC3B CLIC2 CLIC5 CLIP4 CLMN CLRN3 CLTB CLU CMA1 CMBL CMPK2 CNGA1 CNN1 CNNM2 CNNM4 CNR1 CNRIP1 CNST CNTN1 CNTN3 CNTN4 COL14A1 COL17A1 COL4A5 COL4A6 COLEC12 CORO2A COX7A1 COXFA4L3 CP CPA3 CPEB2 CPEB3 CPED1 CPM CPNE5 CPNE8 CPT1A CPT2 CPTP CPXM2 CR2 CRACD CRAT CREB3L1 CREB3L3 CRIP1 CROT CRYAB CSRP1 CTSE CTSG CWH43 CXCL12 CXCL13 CYBRD1 CYCS CYP1B1 CYP2C18 CYP3A5 CYP4F12 CYRIA CYS1 DAAM2 DACT3 DAO DCLK1 DCN DDR2 DDX60 DDX60L DEFB1 DENND2A DENND5B DES DGKA DHDDS DHRS1 DHRS11 DHRS9 DISP2 DMD DNAAF9 DNAI4 DNAJB4 DNAJB5 DNASE1L3 DNER DOCK5 DOK4 DPP10 DPT DPYD DQX1 DSC2 DST DTNA DUSP1 DUSP5 DYRK2 EBF1 ECE1 ECHDC2 ECI2 ECM2 ECRG4 EDIL3 EDN3 EDNRB EFEMP1 EFHC2 EFHD1 EFNA5 EGLN3 EHHADH EIF4E3 ELAVL4 ELOVL6 EMCN EML1 EMP1 ENDOD1 ENPP1 ENPP2 ENPP3 ENTPD3 ENTPD5 ENTPD8 ENTREP2 EPAS1 EPB41L3 EPB41L4A EPB41L4B EPHA3 EPHA4 EPHA7 EPHX2 ERN2 ETFDH ETHE1 ETNK1 EYA2 F13A1 F2RL1 FABP1 FABP2 FABP4 FAM107A FAM107B FAM114A1 FAM13C FAM151A FAM162A FAM177B FAM219B FAM3D FAM8A1 FAS FBLIM1 FBLN1 FBLN2 FBLN5 FBXO32 FCER1A FCGBP FCGR2B FCRL2 FDCSP FEZ1 FFAR4 FGD4 FGF13 FGF7 FGFBP1 FGFR1 FGFR2 FGFR3 FGL2 FHL1 FILIP1 FKBP1B FLNB FLNC FLRT2 FLVCR2 FMN2 FMO2 FMO4 FMO5 FNBP1 FNIP2 FOLR2 FOS FOSL2 FOXA1 FOXD2 FOXF1 FOXF2 FOXO1 FRMD3 FRMD4B FRZB FSIP1 FTH1 FUCA1 FXYD1 FXYD3 FXYD6 FZD5 GAB1 GALNT12 GALNT15 GAP43 GAREM1 GAS1 GAS7 GBA2 GBA3 GBP3 GCG GCNT2 GCNT3 GCOM1 GDPD2 GDPD3 GFRA1 GFRA2 GGT6 GGTA1 GHR GIMAP4 GIMAP5 GIMAP7 GIMAP8 GINM1 GIPC1 GLDN GLI3 GLIPR2 GLOD5 GLTP GNA11 GNA14 GNAI1 GNAQ GNE GNG12 GNG2 GNG7 GOLM1 GPA33 GPC6 GPD1L GPM6A GPM6B GPNMB GPR15LG GPR171 GPR18 GPRASP1 GPT GPX3 GRAMD1C GRAMD2B GRAMD4 GREM2 GSDMB GSKIP GSN GSTA1 GSTM3 GSTZ1 GUCA2A GUCA2B GULP1 GYPC GZMA H1-2 H2AC6 H2BC5 HACD4 HAND2 HAPLN1 HBB HDAC9 HECTD3 HEPACAM2 HERC5 HERC6 HEXIM1 HGD HHLA2 HIGD1A HK2 HLF HMGCS2 HMOX1 HOXB13 HOXD1 HPGD HPGDS HPSE HRCT1 HSBP1L1 HSD11B2 HSD17B11 HSD17B2 HSD3B2 HSPA1A HSPA2 HSPB3 HSPB7 HSPB8 HYAL1 HYCC2 ID4 IDH3A IFI44L IFIT1 IFIT2 IFIT3 IGF1 IGFBP6 IGL IGSF10 IGSF3 IGSF9 IL10RB IL11RA IL18 IL1R2 IL6R IL6ST IMPA1 INSL5 INSM1 IQGAP2 IRAG2 IRF4 ISG15 ISG20 ISX ITGA7 ITGA8 ITIH5 ITLN1 ITM2A ITM2C ITPKA ITPR1 ITSN1 JAM2 JAM3 JAZF1 JCHAIN KAT2B KBTBD11 KCNAB1 KCNIP4 KCNK5 KCNMA1 KCNMB1 KCNN3 KCNT2 KCTD1 KCTD12 KCTD9 KIAA0513 KIF13B KIF16B KIF26A KIF5C KIT KITLG KL KLB KLF2 KLF4 KLF6 KLF9 KLHDC1 KLK1 KLRB1 KLRC1 KLRK1 KRCC1 KRT12 KRT20 KRT24 KRTAP13-2 KTN1 L1CAM LAMA1 LAMA2 LARGE1 LDB3 LDHD LEAP2 LEFTY1 LEPR LETM1 LGALS2 LGALS4 LGALS9 LGALSL LGI1 LGR4 LIAT1 LIFR LILRB5 LIMA1 LIMS2 LIPH LITAF LMO2 LMO3 LMOD1 LPAR1 LPCAT4 LPP LRRC1 LRRC19 LRRC31 LRRC66 LRRC75A LRRK2 LRRN2 LRRN4CL LTBP4 LTK LUZP2 LXN LYVE1 MAB21L1 MAB21L2 MACIR MADCAM1 MAF MAGI2 MAGI3 MAL MALL MAMDC2 MAN1A1 MAOA MAOB MAP1B MAP4 MAPK3 MARVELD3 MASP1 MAST2 MATN2 MB MBOAT1 MCOLN2 MCTP2 MEF2C MEIS1 MEIS2 MEOX2 MEP1A MEP1B MESP1 METRNL MFAP4 MFAP5 MGAT4A MGLL MGP MICAL2 MIDEAS MIER1 MIER3 MINDY1 MMP28 MMRN1 MOB3B MOCS1 MOGAT2 MORN5 MPC1 MPEG1 MPND MPPE1 MRGPRF MS4A1 MS4A12 MS4A2 MS4A7 MS4A8 MSRB3 MT1E MT1F MT1G MT1H MT1M MT1X MT2A MTARC2 MTM1 MTMR11 MTUS1 MUC1 MUC12 MUC13 MUC2 MUC4 MUC5B MUSTN1 MVP MX1 MXD1 MXI1 MYH11 MYL9 MYLK MYO1A MYO1C MYOC MYOCD MYOM1 MYOT NAAA NAALADL1 NAP1L2 NAP1L3 NAPEPLD NAT1 NAT2 NBEA NBEAL1 NCAM1 NDN NDNF NDRG1 NDRG2 NECTIN3 NEDD4L NEDD9 NEFL NEGR1 NEO1 NEURL1B NEUROD1 NEXMIF NEXN NFASC NHERF1 NHERF4 NHSL1 NIBAN1 NIPAL1 NKX2-3 NLGN4X NOSTRIN NOVA1 NPTN NPTX1 NPY NPY1R NR1H4 NR3C1 NR3C2 NR5A2 NRARP NRXN1 NSG2 NTN4 NTRK2 NXPE1 NXPE2 NXPE4 OAF OAS1 OASL OGN OLFM1 OMD OPN3 OPTN OR51E2 OSBPL1A OTC OTOP2 P2RX1 P2RX4 P2RY1 P2RY14 P3H2 PACSIN2 PADI2 PAFAH2 PAG1 PAMR1 PANK3 PAPSS2 PAQR5 PAQR8 PARM1 PBLD PBX1 PCDH1 PCDH20 PCDH7 PCDH9 PCK1 PCLO PCOLCE2 PCSK2 PCSK5 PCSK6 PCSK7 PDCD4 PDE1A PDE2A PDE4D PDE5A PDE6A PDE7B PDE8A PDE9A PDGFA PDGFRA PDK4 PDLIM2 PDLIM3 PDLIM5 PDZRN4 PEG3 PELI2 PER1 PER3 PEX11A PEX26 PFKFB2 PGAP4 PGCKA1 PGM1 PGM5 PGPEP1 PGR PHGR1 PHLPP2 PHOX2B PHYKPL PI15 PI16 PID1 PIGR PIGZ PINK1 PIP5K1B PIRT PITPNM3 PJA2 PKIB PLA2G10 PLA2G2A PLAAT2 PLAAT4 PLAC8 PLAC9 PLCD1 PLCE1 PLCG2 PLCL2 PLD1 PLEKHH2 PLIN1 PLN PLP1 PLPP1 PLPP3 PLS1 PLSCR4 PMP22 PNLIPRP2 PNMA1 POLD4 POPDC2 POU2AF1 PPARGC1A PPM1A PPP1R12B PPP1R14A PPP1R14D PPP1R16B PPP1R1A PPP1R36 PPP1R3C PPP2R3A PRAC1 PRDX6 PRELP PRICKLE2 PRIMA1 PRKAA2 PRKACB PRKAR2B PRKCB PROM2 PRPH PRR5L PSD3 PTGDR PTGDS PTGER4 PTGIS PTGS1 PTK2B PTN PTP4A1 PTPN21 PTPRCAP PTPRH PTPRR PTX3 PXMP2 PYY RAB27A RAB4B RAI2 RAP1A RAPGEFL1 RARRES1 RARRES2 RASSF6 RAVER2 RBKS RBM24 RBM47 RBMS3 RBPMS2 RCAN1 RCAN2 RDH5 RECK RELL1 RELN REP15 RERG RERGL RETNLB RETREG1 RETSAT RGL1 RGMA RGS13 RGS2 RHBDL2 RHEX RHOC RHOF RHOU RIGI RILP RIMKLA RIMS3 RIOK3 RIPK3 RMDN2 RNASE1 RNASEL RNF125 RNF152 ROR1 RPS6KA1 RPS6KA5 RSAD2 RSPO2 RSPO3 RTN1 RUNDC3B RUNX1T1 S100A14 S100B S1PR1 SAMD13 SAMD9 SAMD9L SCARA5 SCG2 SCGB2A1 SCGN SCIN SCN3A SCN9A SCNN1A SCNN1B SCNN1G SCRG1 SCUBE2 SDCBP2 SDHD SECTM1 SELENBP1 SELENOP SEMA3B SEMA3D SEMA3E SEMA3G SEMA4G SEMA6A SEMA6D SERINC2 SERTAD4 SESN2 SETBP1 SFRP1 SFRP2 SGCE SGK1 SGK2 SH2D6 SH3BGR SH3BGRL2 SH3BP1 SH3KBP1 SH3RF2 SHISA3 SHROOM3 SI SIAE SIDT1 SIGLEC1 SIPA1L2 SLAMF7 SLC13A2 SLC15A1 SLC16A14 SLC16A9 SLC17A4 SLC17A5 SLC17A8 SLC1A1 SLC20A1 SLC20A2 SLC22A23 SLC22A4 SLC22A5 SLC23A1 SLC23A3 SLC25A20 SLC25A23 SLC25A34 SLC26A2 SLC26A3 SLC28A2 SLC2A13 SLC30A10 SLC35A3 SLC35D1 SLC35G1 SLC36A1 SLC38A4 SLC39A5 SLC3A1 SLC41A2 SLC44A4 SLC46A3 SLC4A10 SLC4A4 SLC51A SLC51B SLC60A1 SLC67A1 SLC6A19 SLC6A8 SLC6A9 SLC7A2 SLC9A1 SLC9A2 SLC9A9 SLCO2A1 SLIT2 SLIT3 SLITRK3 SLITRK6 SLMAP SMAD7 SMCHD1 SMIM14 SMPD1 SMPD3 SMPDL3A SMPDL3B SNAP25 SNX24 SOCS2 SOCS6 SORBS1 SORBS2 SORCS1 SOSTDC1 SOWAHA SP110 SPARCL1 SPART SPDEF SPECC1 SPECC1L SPIB SPINK2 SPINK5 SPINT1 SPMIP4 SPMIP6 SPON1 SPPL2A SPRYD4 SQOR SRI SRPX SSBP2 SSPN SST SSTR1 ST3GAL4 ST6GALNAC1 ST6GALNAC6 STAB1 STAP1 STAP2 STBD1 STEAP4 STMN2 STOM STOX2 STPG1 STX12 STX19 STYK1 SUGCT SULT1B1 SYNC SYNE1 SYNE3 SYNM SYNPO SYNPO2 SYT13 SYTL2 SYTL4 TAC1 TAGLN TBC1D9 TCEA3 TCEAL2 TCEAL7 TCF21 TCIM TCN2 TDP2 TEF TEK TENT5A TENT5B TENT5C TEP1 TESK2 TEX11 TFCP2L1 TGFA TGFBR3 THBS1 THBS4 THRB TIAM1 TINAG TIPE3 TJP3 TLCD4 TLE4 TLL1 TLN2 TLR3 TM6SF2 TMC4 TMCC3 TMED6 TMEFF2 TMEM100 TMEM140 TMEM171 TMEM220 TMEM236 TMEM253 TMEM255A TMEM35A TMEM37 TMEM45B TMEM47 TMEM54 TMEM72 TMEM82 TMIGD1 TMOD1 TMOD2 TMPRSS2 TMT1A TMTC1 TNFRSF17 TNFSF10 TNS1 TOM1L2 TOX TP53I3 TP53INP1 TP53INP2 TPM1 TPSG1 TRAF3IP2 TRAK1 TRANK1 TRHDE TRIM31 TRIM36 TRPM6 TRPV3 TSC22D3 TSPAN1 TSPAN3 TSPAN7 TST TTC28 TTC38 TUBAL3 TWIST2 TXNIP UCHL1 UGDH UGP2 UGT2A3 UGT2B15 UGT2B17 UPP1 USP18 USP2 UST VAPA VCL VDR VEGFD VILL VIP VIPR1 VLDLR VPREB3 VPS13D VPS35L VSIG2 VSIR VSTM2A VWA5A WFDC2 WNT2B WSCD1 XAF1 XDH ZBTB16 ZBTB7C ZC3H12C ZDHHC3 ZEB2 ZER1 ZFP3 ZFPM2 ZFYVE28 ZG16 ZMAT1 ZNF415 ZNF423 ZNF575 ZNF611 ZSCAN18 ZSWIM6 ZZEF1

Column: 12672_2025_3614_MOESM2_ESM.xlsx-GSE41258_SIGNIFICANT_DEG-Gene_symbol
Genes (720): ABCA6 ABCA8 ABCB1 ABCG2 ABHD3 ACACB ACTG2 ACTR3B ADAM12 ADAM28 ADAMDEC1 ADAMTS1 ADAMTSL3 ADGRG1 ADGRL3 ADH1B ADH1C ADTRP AHCY AHCYL2 AKAP12 AKAP7 AKR1B10 ALB ALDH1A1 ANGPT2 ANK2 ANK3 ANOS1 ANPEP AOC1 AOC3 AP1S1 APOC1 APOC3 APPL2 AQP8 ARHGAP44 ARHGAP6 ARHGEF9 ARID3A ARL14 ARMCX1 ASCL2 ASPA ASPHD1 ASPM ATP11A ATP1A2 ATP2A3 ATP2B4 ATP8A1 ATP9A AURKA AZGP1 BCAS1 BCHE BCL2 BCL2L1 BEST2 BEX4 BFSP2 BGN BHLHE40 BMAL2 BMP2 BMP4 BMP5 BRINP3 BTNL3 BUB1 C14orf132 C1QL1 C1orf115 C2 C7 CA1 CA12 CA2 CA4 CA7 CACNB2 CAD CAP2 CASD1 CAV1 CAVIN2 CBX7 CBX8 CCDC68 CCDC69 CCDC85B CCL19 CCL20 CCL21 CCL23 CCL5 CCL8 CCN4 CCND1 CD177 CD36 CD47 CD69 CD79A CDC20 CDC25A CDC25B CDH11 CDH19 CDH3 CDHR5 CDK1 CEACAM1 CEACAM6 CEACAM7 CEBPD CEL CELSR1 CELSR3 CEMIP CENPF CENPN CEP55 CES2 CES3 CFB CFD CFH CGREF1 CHGA CHI3L1 CHL1 CHP2 CHRDL1 CITED2 CKAP2 CKB CKS2 CLCA1 CLCA4 CLDN1 CLDN5 CLDN8 CLIC3 CLIC5 CLU CNIH3 CNN1 CNR1 COL10A1 COL11A1 COL14A1 COL17A1 COL1A1 COL1A2 COL21A1 COL2A1 COL4A5 COL5A1 COL5A2 COL7A1 COMP COX7A1 CPA3 CPM CR2 CRYAB CSE1L CSRP1 CST1 CST2 CWH43 CXCL1 CXCL10 CXCL11 CXCL12 CXCL2 CXCL3 CXCL5 CXCL8 CYRIA DACH1 DCLK1 DCN DDX60 DENND2A DES DHRS11 DHRS9 DIO2 DIXDC1 DMD DMXL1 DNAJC15 DNASE1L3 DPEP1 DPP4 DPT DPYD DSC2 DST DUSP1 DUSP14 DUSP4 DZIP1 E2F5 ECI2 ECT2 EDN3 EDNRA EDNRB EFNA3 EGFL6 EIF2S3 EML1 EMP1 ENC1 ENDOD1 ENTPD5 EPB41L3 EPHA3 EPHA7 EPHX2 ERCC6L EREG ESM1 ETFDH ETHE1 ETV4 EXOSC4 F12 F13A1 FABP1 FABP2 FABP4 FABP6 FAM107A FAM149A FANCI FAP FAS FBLN1 FCGBP FERMT1 FERMT2 FGF2 FGF9 FGFR2 FGFR4 FGG FGL2 FHL1 FJX1 FKBP10 FLNA FLNC FMO5 FNBP1 FOSB FOXF1 FOXF2 FRMD4B FSCN1 FUCA1 FXYD1 FXYD5 FXYD6 GALNT12 GALNT6 GAP43 GAREM1 GATM GBA3 GCG GCNT3 GDF15 GDPD3 GDPD5 GHR GINS1 GLTP GNA11 GNAI1 GNAL GNE GNG7 GPA33 GPD1L GPM6A GPM6B GPRC5A GPSM2 GPX2 GPX3 GRAMD2B GREM2 GRM8 GRP GSN GSTM1 GTF2IRD1 GTF3A GUCA2A GZMB HAPLN1 HAUS6 HBB HGD HHLA2 HIGD1A HILPDA HLA-DQA1 HLF HMGCS2 HNRNPL HOMER1 HP HPGD HSD11B2 HSD17B2 HSD17B6 HSPA2 HSPB6 HSPB8 HSPH1 IER3 IFI6 IFIT1 IGF1 IGF2BP3 IGFBP6 IGH IGK IGLL1 IGLL5 IL11RA IL1R2 IL6R IL6ST IMPDH1 INHBA INSL5 INSM1 IQGAP2 ITGBL1 ITIH5 ITM2A ITM2C ITPR1 JAG2 JAM3 JCHAIN KANK2 KAT2B KBTBD11 KCND3 KCNMA1 KCNMB1 KCNN3 KCNN4 KCTD12 KIAA0513 KIF14 KIF20A KIF23 KIF4A KIT KL KLF4 KLF9 KLK1 KLK10 KRT20 KRT23 KRT24 LCN2 LEF1 LEFTY1 LGALS2 LGALS4 LGI1 LGI2 LGR5 LIF LIMK1 LMOD1 LOXL2 LPAR1 LPP LRP8 LRRC19 LY6E LYVE1 LZTS3 MAB21L2 MALL MAOA MAP3K20 MATN3 MCM4 MDK MDM2 MEF2C MEIS1 MEIS2 MEP1A MET MFAP2 MFAP4 MFAP5 MGP MIF MKI67 MLIP MME MMP1 MMP11 MMP12 MMP14 MMP28 MMP3 MMP7 MMP9 MMRN1 MPC1 MRC1 MRGBP MS4A12 MSLN MSX2 MT1E MT1F MT1G MT1H MT1HL1 MT1M MT1X MT2A MT4 MUC2 MUC4 MUC5B MXRA5 MYC MYH11 MYL9 MYLK MYO1A MYOT NAALADL1 NAP1L2 NAT2 NBEA NCAPG NDN NEBL NEDD4L NEK2 NELFCD NFASC NFE2L3 NIBAN1 NLGN4X NMU NOX4 NPM1 NPY1R NQO1 NR3C1 NR3C2 NR5A2 NTRK2 NUDT1 NUFIP1 NXPE4 OGN OSBPL1A P2RY14 P3H2 PADI2 PAFAH1B3 PAPSS2 PBLD PBX1 PCK1 PCP4 PCSK5 PDE2A PDE4D PDE9A PDGFRA PDK4 PDLIM3 PDPN PDZK1IP1 PDZRN3 PDZRN4 PEG10 PEG3 PER3 PGCKA1 PGM1 PHLDA1 PID1 PIGR PITX2 PJA2 PLA2G2A PLAAT3 PLAC8 PLAU PLCE1 PLCL2 PLN PLP1 PLPP1 PLPP3 PLXNA1 PMAIP1 PMEPA1 PNLIPRP2 POFUT1 POGLUT2 POU2AF1 PPARGC1A PPM1H PPP1R12B PRELP PRKACB PRKAR2B PRKCB PRR7 PRUNE2 PSD PSPH PTGDR PTGER4 PTGIS PTGS1 PTK7 PTN PTP4A1 PTP4A3 PTPRH PTX3 PUS7 PXMP2 PYY RAB15 RAB27A RAD54B RAE1 RARRES1 RBCK1 RCAN2 REEP1 REG1A RERGL RFC3 RFWD3 RGS13 RGS2 RHBDF2 RNF43 RPS6KA5 RRM2 RRP9 RSAD2 RTN1 RUBCNL RUNDC3B S100A11 S100A2 S100B S100P SCD SCNN1B SECTM1 SELENBP1 SELENOP SEMA6A SERPINB5 SERPINE1 SERPINH1 SETBP1 SFRP1 SFRP4 SGCE SGK1 SHISAL1 SHMT2 SI SIM2 SINHCAF SLC12A2 SLC17A4 SLC17A9 SLC22A3 SLC26A2 SLC26A3 SLC28A2 SLC2A1 SLC30A10 SLC44A4 SLC4A4 SLC52A2 SLC6A6 SLC6A8 SLC7A11 SLC7A5 SLCO1B3 SLCO4A1 SMPD3 SMPDL3A SMTN SOBP SORBS1 SORBS2 SORD SOSTDC1 SOX4 SOX9 SPARC SPARCL1 SPART SPINK4 SPON1 SPP1 SQLE SQOR SRI SRPX SRPX2 SRSF6 SSBP2 SSPN SST STC1 STC2 STMN2 STYK1 SULF1 SULT1C2 SVIL SYNE1 SYNM TACC1 TACC3 TACR2 TACSTD2 TCEAL2 TCF21 TDP2 TEAD4 TENT5A TESC TGFBI TGFBR3 THBS2 THY1 TIMP1 TLR3 TMEM100 TMEM132A TMEM158 TMEM35A TMEM47 TMEM63A TMEM97 TMPRSS2 TMT1A TNFRSF12A TNFRSF17 TNFSF11 TNS1 TNS4 TOP2A TOX TPH1 TPM1 TPM2 TPSAB1 TPSB2 TPSG1 TPX2 TRHDE TRIB3 TRIM29 TRIM36 TRIP13 TSC22D3 TSPAN1 TSPAN7 TTC28 TUBAL3 TWIST1 UBE2C UBE2S UGDH UGP2 UGT2A3 UGT2B15 UGT2B17 VCAN VCL VEGFA VIP VSNL1 WFDC1 WIF1 WNT11 WNT5A ZBTB16 ZEB1 ZEB2 ZG16 ZNF609 ZSCAN18 ZZEF1

Column: 12672_2025_3614_MOESM2_ESM.xlsx-Sheet1-Gene_symbol; 12672_2025_3614_MOESM2_ESM.xlsx-Sheet3-Gene_symbol
Genes (267): ACTR3B ADAM12 ADGRG1 AHCY ANGPT2 ANOS1 AP1S1 APOC1 ARID3A ASCL2 ASPHD1 ASPM ATP11A ATP9A AURKA AZGP1 BCL2L1 BFSP2 BGN BHLHE40 BMAL2 BMP4 BUB1 C1QL1 C2 CAD CBX8 CCDC85B CCL20 CCN4 CCND1 CD47 CDC20 CDC25A CDC25B CDH11 CDH3 CDK1 CEACAM6 CEL CELSR1 CELSR3 CEMIP CENPF CENPN CEP55 CFB CGREF1 CHI3L1 CKAP2 CKS2 CLDN1 CLIC3 CNIH3 COL10A1 COL11A1 COL1A1 COL1A2 COL2A1 COL5A1 COL5A2 COL7A1 COMP CSE1L CST1 CST2 CXCL1 CXCL10 CXCL11 CXCL2 CXCL3 CXCL5 CXCL8 DACH1 DIO2 DNAJC15 DPEP1 DUSP14 DUSP4 E2F5 ECT2 EDNRA EFNA3 EGFL6 EIF2S3 ENC1 ERCC6L EREG ESM1 ETV4 EXOSC4 F12 FABP6 FANCI FAP FERMT1 FGFR4 FJX1 FKBP10 FSCN1 FXYD5 GALNT6 GDF15 GDPD5 GINS1 GPRC5A GPSM2 GPX2 GRM8 GRP GTF2IRD1 GTF3A GZMB HAUS6 HILPDA HNRNPL HOMER1 HSPH1 IER3 IFI6 IGF2BP3 IMPDH1 INHBA ITGBL1 JAG2 KCNN4 KIF14 KIF20A KIF23 KIF4A KLK10 KRT23 LCN2 LEF1 LGI2 LGR5 LIF LIMK1 LOXL2 LRP8 LY6E LZTS3 MAP3K20 MATN3 MCM4 MDK MDM2 MET MFAP2 MIF MKI67 MME MMP1 MMP11 MMP12 MMP14 MMP3 MMP7 MMP9 MRGBP MSLN MSX2 MXRA5 MYC NCAPG NEBL NEK2 NELFCD NFE2L3 NMU NOX4 NPM1 NQO1 NUDT1 NUFIP1 PAFAH1B3 PDPN PDZK1IP1 PHLDA1 PITX2 PLAAT3 PLAU PLXNA1 PMAIP1 PMEPA1 POFUT1 POGLUT2 PPM1H PRR7 PSPH PTK7 PTP4A3 PUS7 RAB15 RAD54B RAE1 RBCK1 REG1A RFC3 RFWD3 RHBDF2 RNF43 RRM2 RRP9 RUBCNL S100A11 S100A2 S100P SCD SERPINB5 SERPINE1 SERPINH1 SFRP4 SHMT2 SIM2 SINHCAF SLC12A2 SLC17A9 SLC22A3 SLC2A1 SLC52A2 SLC6A6 SLC7A11 SLC7A5 SLCO1B3 SLCO4A1 SORD SOX4 SOX9 SPARC SPP1 SQLE SRPX2 SRSF6 STC1 STC2 SULF1 SULT1C2 TACC3 TACSTD2 TEAD4 TESC TGFBI THBS2 THY1 TIMP1 TMEM132A TMEM158 TMEM63A TMEM97 TNFRSF12A TNFSF11 TNS4 TOP2A TPX2 TRIB3 TRIM29 TRIP13 TWIST1 UBE2C UBE2S VCAN VEGFA VSNL1 WIF1 WNT11 WNT5A

Column: 12672_2025_3614_MOESM2_ESM.xlsx-Sheet2-Gene_symbol; 12672_2025_3614_MOESM2_ESM.xlsx-Sheet4-Gene_symbol
Genes (453): ABCA6 ABCA8 ABCB1 ABCG2 ABHD3 ACACB ACTG2 ADAM28 ADAMDEC1 ADAMTS1 ADAMTSL3 ADGRL3 ADH1B ADH1C ADTRP AHCYL2 AKAP12 AKAP7 AKR1B10 ALB ALDH1A1 ANK2 ANK3 ANPEP AOC1 AOC3 APOC3 APPL2 AQP8 ARHGAP44 ARHGAP6 ARHGEF9 ARL14 ARMCX1 ASPA ATP1A2 ATP2A3 ATP2B4 ATP8A1 BCAS1 BCHE BCL2 BEST2 BEX4 BMP2 BMP5 BRINP3 BTNL3 C14orf132 C1orf115 C7 CA1 CA12 CA2 CA4 CA7 CACNB2 CAP2 CASD1 CAV1 CAVIN2 CBX7 CCDC68 CCDC69 CCL19 CCL21 CCL23 CCL5 CCL8 CD177 CD36 CD69 CD79A CDH19 CDHR5 CEACAM1 CEACAM7 CEBPD CES2 CES3 CFD CFH CHGA CHL1 CHP2 CHRDL1 CITED2 CKB CLCA1 CLCA4 CLDN5 CLDN8 CLIC5 CLU CNN1 CNR1 COL14A1 COL17A1 COL21A1 COL4A5 COX7A1 CPA3 CPM CR2 CRYAB CSRP1 CWH43 CXCL12 CYRIA DCLK1 DCN DDX60 DENND2A DES DHRS11 DHRS9 DIXDC1 DMD DMXL1 DNASE1L3 DPP4 DPT DPYD DSC2 DST DUSP1 DZIP1 ECI2 EDN3 EDNRB EML1 EMP1 ENDOD1 ENTPD5 EPB41L3 EPHA3 EPHA7 EPHX2 ETFDH ETHE1 F13A1 FABP1 FABP2 FABP4 FAM107A FAM149A FAS FBLN1 FCGBP FERMT2 FGF2 FGF9 FGFR2 FGG FGL2 FHL1 FLNA FLNC FMO5 FNBP1 FOSB FOXF1 FOXF2 FRMD4B FUCA1 FXYD1 FXYD6 GALNT12 GAP43 GAREM1 GATM GBA3 GCG GCNT3 GDPD3 GHR GLTP GNA11 GNAI1 GNAL GNE GNG7 GPA33 GPD1L GPM6A GPM6B GPX3 GRAMD2B GREM2 GSN GSTM1 GUCA2A HAPLN1 HBB HGD HHLA2 HIGD1A HLA-DQA1 HLF HMGCS2 HP HPGD HSD11B2 HSD17B2 HSD17B6 HSPA2 HSPB6 HSPB8 IFIT1 IGF1 IGFBP6 IGH IGK IGLL1 IGLL5 IL11RA IL1R2 IL6R IL6ST INSL5 INSM1 IQGAP2 ITIH5 ITM2A ITM2C ITPR1 JAM3 JCHAIN KANK2 KAT2B KBTBD11 KCND3 KCNMA1 KCNMB1 KCNN3 KCTD12 KIAA0513 KIT KL KLF4 KLF9 KLK1 KRT20 KRT24 LEFTY1 LGALS2 LGALS4 LGI1 LMOD1 LPAR1 LPP LRRC19 LYVE1 MAB21L2 MALL MAOA MEF2C MEIS1 MEIS2 MEP1A MFAP4 MFAP5 MGP MLIP MMP28 MMRN1 MPC1 MRC1 MS4A12 MT1E MT1F MT1G MT1H MT1HL1 MT1M MT1X MT2A MT4 MUC2 MUC4 MUC5B MYH11 MYL9 MYLK MYO1A MYOT NAALADL1 NAP1L2 NAT2 NBEA NDN NEDD4L NFASC NIBAN1 NLGN4X NPY1R NR3C1 NR3C2 NR5A2 NTRK2 NXPE4 OGN OSBPL1A P2RY14 P3H2 PADI2 PAPSS2 PBLD PBX1 PCK1 PCP4 PCSK5 PDE2A PDE4D PDE9A PDGFRA PDK4 PDLIM3 PDZRN3 PDZRN4 PEG10 PEG3 PER3 PGCKA1 PGM1 PID1 PIGR PJA2 PLA2G2A PLAC8 PLCE1 PLCL2 PLN PLP1 PLPP1 PLPP3 PNLIPRP2 POU2AF1 PPARGC1A PPP1R12B PRELP PRKACB PRKAR2B PRKCB PRUNE2 PSD PTGDR PTGER4 PTGIS PTGS1 PTN PTP4A1 PTPRH PTX3 PXMP2 PYY RAB27A RARRES1 RCAN2 REEP1 RERGL RGS13 RGS2 RPS6KA5 RSAD2 RTN1 RUNDC3B S100B SCNN1B SECTM1 SELENBP1 SELENOP SEMA6A SETBP1 SFRP1 SGCE SGK1 SHISAL1 SI SLC17A4 SLC26A2 SLC26A3 SLC28A2 SLC30A10 SLC44A4 SLC4A4 SLC6A8 SMPD3 SMPDL3A SMTN SOBP SORBS1 SORBS2 SOSTDC1 SPARCL1 SPART SPINK4 SPON1 SQOR SRI SRPX SSBP2 SSPN SST STMN2 STYK1 SVIL SYNE1 SYNM TACC1 TACR2 TCEAL2 TCF21 TDP2 TENT5A TGFBR3 TLR3 TMEM100 TMEM35A TMEM47 TMPRSS2 TMT1A TNFRSF17 TNS1 TOX TPH1 TPM1 TPM2 TPSAB1 TPSB2 TPSG1 TRHDE TRIM36 TSC22D3 TSPAN1 TSPAN7 TTC28 TUBAL3 UGDH UGP2 UGT2A3 UGT2B15 UGT2B17 VCL VIP WFDC1 ZBTB16 ZEB1 ZEB2 ZG16 ZNF609 ZSCAN18 ZZEF1
